Paper: PMC13037951
Source: Rummagene, which extracts columns of genes from supplementary tables. Genes are given as human symbols even where the study used another organism, and not in the table's order.

Column: pnas.2522090123.sd02.xlsx-MET_plex-Gene_IDs
Genes (587): BUD31 FAM120B PLEKHA1 CDK6 PBK RASAL2 SLC4A7 SRSF9 ADSL TRAPPC9 TC2N STK4 SACK1B AIP GPRC5A USP6NL YBX1 NAA15 CNN2 DLG5 ABI2 CASKIN2 PARVA ARFGAP2 ENO1 SLC9A7 MAPK14 LAMTOR1 SLC12A4 LMCD1 SAPCD2 RBM15 STX5 ERBIN SHMT1 ATXN2L ITSN2 NAMPT DNAL1 TJP2 EIF3L CEP55 RIDA CAV1 TOM1L2 FRK PIN4 SNRNP70 TXNRD1 MARVELD2 SACK1F GOSR1 HGS DBNL FLNC ELFN2 TPRN TRIM29 SHROOM3 SHC4 PHPT1 IRS2 CAPZB STX4 IQGAP1 ERBB2 DCBLD1 TK1 ADAM9 CTTN HRH1 GOLGA3 S100A11 NARS1 DLG1 CYSRT1 APLP2 PPFIA1 NAALADL2 SNU13 CCZ1B SSBP1 PGM1 ARAP2 RABL6 SPTAN1 JUP ARHGAP5 PSMA2 BRK1 KLC2 CRIP1 CALM1 PRP4K PTPRA PAG1 CNP LTF SHC1 MISP PHB2 ALDH9A1 NUDT21 H4C1 CLMP TANC2 CRKL FLVCR1 ARHGEF5 CTNNB1 EPB41 TCHH GAB2 VASP FLOT1 PKP4 INPPL1 AFDN KRT8 TTK TRUB1 PPP1CB SSH2 FLOT2 SCAMP4 ABLIM3 CRYZ PRKAR1B MST1R EVPL TARS1 CORO1C AMOTL2 GIT2 RPS21 EFNB1 AHCYL1 ABLIM1 PIK3R3 TBC1D30 CTPS1 RDH10 C1orf210 SLC38A2 CKS2 SH2D4A TYK2 ANXA2 LPP EIF2S2 PPP1R12A ACAP2 WDR44 CGN STAM2 LPXN GOLGA5 ROBO1 DDX3X AHNAK CPD ATP5PD RBM14 EML4 AGFG2 ASAP3 EIF3E DCTN2 BAIAP2 DVL2 AGTRAP ARHGAP35 DSC2 AXL LDHA RICTOR GAPDH ATP8B1 DSG2 ADD2 KRT19 EPHB2 ITGB1 ERRFI1 COPB2 ADGRG6 PXN TAGLN2 TRAF3IP2 UACA PITHD1 NEDD9 PIK3R2 ANXA5 PITPNA PATJ PLEKHA6 ORAI1 SLC4A2 CAPN1 MRPL58 TLN1 SIRPA RACK1 PALS1 GLUD1 SNAP23 ATP5F1A ACLY DDR1 LASP1 PSMC2 KIRREL1 JPT2 KRT7 CSTF1 GNAI2 GPR87 PRAG1 PLCG1 SEC16A ZNF598 MCM6 CAVIN1 TKT EPHA1 MTMR10 PTS YAP1 HSPE1 RNF114 NIPA2 PRKCD RAI14 ANK3 HNRNPK SIPA1L3 PEAK1 EIF5A MBP ATP6V0D1 NIT2 SEPTIN2 EPHB4 GOLGA4 DLG3 USO1 TMEM63C GART TEC CMTM4 ARAF VTI1B EPS15L1 G6PD PRKCA TSPAN6 LURAP1L TAOK2 TRAP1 MYD88 FER ATP1A1 EPS15 SPRED2 DSTN BAIAP2L1 DOCK4 USP54 SDCBP PLEKHA7 ELMO2 TNS3 DYRK1A PTK6 TGM2 ALB PTPN11 IPO13 FLNA EEIG1 LDHB SPG21 RIN1 PDZD11 EIF4B CGAS HNRNPA2B1 KIF2C MYL6 PALLD WWC3 ARHGAP12 ZDHHC20 PKP2 RIPK1 SERINC5 TNK1 ADD3 CLDN4 PLEC ESYT2 SLC25A5 SHB PIK3R1 WASL KIAA1217 ARAP1 ZNF185 MAPK13 SPTLC1 PSMB4 HSP90AB1 MTOR CDV3 PGAM1 SPTBN2 IDH1 MAP4K3 FRMD6 CBLB MEMO1 PPP1R9A RASA3 CRK HSP90B1 PDLIM5 SPTBN1 SLC9A1 EIF4H UFD1 PLD3 COBL MYO1E DLGAP4 RAB13 HPCAL1 EGFR MAPK12 PTPRB NETO2 RPS2 ANXA1 MET GSDMD ETFB TNK2 CTNNA1 C6orf132 PDIA4 MAPK7 PRKDC GDI2 PARK7 USP20 NECTIN2 HIPK3 NAV2 STAT5B FYB1 SND1 DNAJA1 FERMT2 DDX1 ZYX PSMD2 MYH9 ITCH RALGPS2 SEPTIN7 LAPTM4B PTK2 RFFL CEP89 ACBD3 KIAA1671 EMD DYNC1H1 SMG9 DCBLD2 BCAR1 DNMT1 SNF8 ZC3HAV1 ZDHHC5 DAPP1 CXADR TPPP MPZL1 NHSL3 CPNE3 TNRC6B HSPD1 MPRIP DBN1 PIK3C2B MX1 EPHA4 DERA PRRC2C ARHGAP21 GRB2 GOT1 LCK GADD45GIP1 GRIP1 PKM SLC35E1 PPP1R13L MYOF ADD1 SGMS2 PEBP1 PDLIM1 NUDCD2 NHSL1 PPP1R14B NSFL1C MPP7 HSP90AA1 PFN1 LDLR AHSG SYK LAPTM4A CLTC GAB1 GJA1 CDKL5 NEK9 SLC26A2 PGK1 WDR18 LNPEP EZR CTXN1 RNASEH2A NMI TSG101 EPHA2 PPFIBP1 AP4B1 SLITRK6 ANAPC7 TYRO3 ERBB3 C5orf15 EPB41L1 PLIN3 CALB2 IST1 PMEPA1 BAG3 RBM3 CGNL1 TMC5 FGD6 NAXE ANKS1A TMEM230 SRCIN1 LYN SF3B3 VAV1 ALDOA PHLDB2 MAPK1 MYO1C PSMD9 RPS10 ANXA3 VIM SQSTM1 LMO7 PSMA6 TSPAN3 EPS8 ADGRL2 CRIM1 EIF2S1 TBCB TOM1L1 PKP3 ARHGAP32 PDLIM7 SDC4 CBR1 RPS12 TMEM106C CTNND1 ITPA PSMC6 RAN FRS2 ITGB4 CDK1 TNS4 TES PTPRK SHANK2 PLEKHA5 PDAP1 TOM1 NUB1 SEPTIN9 APP CCDC88A TRIOBP CDK5 GOT2 UBA3 PKN2 VTA1 ATIC KRT18 C11orf52 SVIL DDX6 STIP1 APRT UBAP2L CSTB PARD3 TRIP6 MAPK9 TJP1 RPL15 LSR FLNB PSAT1 MYO6 ARHGAP39 FNBP1L TMEM106B MYO18A PELO ACP1 TOMM34 ACTR3 VANGL1 PERP CNNM1 MINK1 TFRC SF3B4 LMBRD2 RBM4 POP7 SMC3 EFNB2 TJAP1 VCL GPRC5C BCAR3 DSP RHOF SMAD2 CNOT12 CAP1 RASA1 CCT4 EXPH5 LUZP1 EPB41L2 DRG2 MAPK3 ROCK2 WDR1 OCLN ABI1 PI4KA ESYT1 DNMBP STXBP3 FARSA CCT8 SCAMP3 MCAM NCK1 CILK1 CDC42BPB LCP1 TRIP11 GMDS HDLBP ANKRD39 RAB27B

Column: pnas.2522090123.sd02.xlsx-ALK_plex-Gene_IDs
Genes (254): CRIP1 ATP1A1 TOM1L2 CGN STOML2 ANXA1 TLN1 HNRNPA2B1 SMC3 ITGB5 ARHGAP5 PARD3 PARK7 ACLY PALS1 GSDMD C5orf15 PKP3 RAN ELMO2 PSAT1 BCAR3 SSBP1 G6PD GPRC5C BCLAF1 ENO1 GDI2 TXNRD2 TMEM106B STAM2 TYRO3 ARHGEF5 CASKIN2 PGK1 SQSTM1 LPP EIF4A3 ITPA ATP5F1A SLC38A2 CILK1 MPRIP WASL TNS1 PARVA AFP HNRNPA1 SERINC5 CBR1 PKM SH2D1B DYRK3 H4C1 GIT2 SEPTIN2 PHB2 PTK2 CRKL EML1 KRT7 HDLBP SCAMP3 ITGB4 RAPGEF1 MAPK12 PIK3R2 CDKL5 S100A11 CDK1 RPS10 HSPE1 RPL15 BAIAP2L1 KRT19 BCAR1 GNPNAT1 VASP MAPK9 PELO CKAP2L SND1 LMO7 IRS1 MAP1B TARS1 XRCC6 LYN HIPK3 ITGB1 SF3B4 TTYH2 ALDOA PIK3R1 DYNC1H1 FLNB CFL1 KIAA1217 SHB DBNL SDCBP C9orf78 FBXO9 SHC1 CCT4 PXN TRAP1 PLEC MPZL1 VAV1 AHSG MAPK13 PLEKHA6 NCK1 SLC4A1AP NIT2 MCM2 TYK2 ALK RACK1 MAPK1 FAM20B TNS2 TXNRD1 PCYT1A RNPS1 ATIC ERBB3 PLCG1 EIF4B GBE1 CAVIN1 ACTN1 SSH2 ACTR3 ITSN2 LDHA NUB1 KRT18 PTPN11 PPP1R14B ANXA2 LPXN GAREM1 RNASEH2A KRT8 MYH9 AP2B1 USP20 CSTF1 AFAP1L2 VIM EML4 HGS MAPK11 ACP1 INPP5D PHF19 GRB2 LCK EGFR PTK6 CAV1 GOLIM4 PFN1 CDV3 PRAG1 TRIP6 CTNNA1 SUCLA2 INPPL1 SOS2 ERBIN VCL IRS2 CDK5 JPT2 PSMC6 IQGAP1 SEPTIN7 PSMA2 DENND2B TNK2 SRCIN1 LDLR ALB PTGR1 GAB1 TNS3 LDHB CLTC EPHA4 EFNB2 TNS4 AXL NEDD9 FLNA GADD45GIP1 DYRK1A MAPK7 KANK2 PALLD SYNCRIP MPP7 EIF3B CLDN4 TKT MAPK14 NUDT5 EXPH5 ARAP1 TJP1 FRS2 DLG1 PAG1 WDR18 PEAK1 TJP2 CTNND1 PRP4K VTA1 SLC25A5 GSTP1 NUCKS1 APLP2 RIN1 ANKRD39 LTF DSG2 KIRREL1 EPHA2 HBA1 MET LAMTOR1 TRIOBP DSP MAPK3 UBAP2L AFDN ERBB2 SNRNP70 ADAM9 ARHGAP35 HSPA4 CRIM1 CBL ANKS1A SYK ESYT2 FER CAP1 CTTN GAB2 CALM1

Column: pnas.2522090123.sd02.xlsx-EGFR_plex-Gene_IDs
Genes (258): SHB PALLD BRK1 UBAP2L RNPS1 PPP1R14B HNRNPUL1 GJA1 VPS35 PHLDB2 PLEKHG1 CTNND1 TJP1 ZDHHC5 AFP LAMTOR1 ANXA1 LSR CRIP1 CLDN4 CTPS1 DSG2 PKP3 TMEM106B EGFR IQGAP1 TRIOBP JPT2 RPL15 ACTR3 GAB2 PEAK1 C5orf15 PIK3R2 MERTK KIRREL1 MAPK1 CILK1 TNS3 EIF4B ERBB3 TNK2 ANXA2 PKM GPRC5A HGS TJP2 TBCB APP WASL LCK BCAR1 CFL1 CTXN1 SCAMP3 TAGLN2 LDLR PSMA2 CPD CRK ERBIN RBCK1 GPRC5C PGK1 SLC4A2 LDHB SDC4 SIRPA SF3B4 EPB41L2 TGM2 ACLY RACK1 FER MAPK9 GPR87 ZDHHC20 AGFG1 HSPD1 PLEKHA6 LAPTM4A GIT2 DYRK3 PTK6 DLG1 MPZL2 KRT18 SRSF1 ARHGAP5 BCR SPTBN1 SDCBP MYH9 WDR18 SCEL MEMO1 CASKIN2 PMEPA1 AHSG LLGL1 G6PD NCK1 VTI1B GSTP1 CAV1 PITPNA ARHGEF5 DSP TSPAN6 SERINC5 ERBB2 PPL GAB3 NEDD9 TYK2 CDK5 MAPK13 CALM1 JUP PAG1 RNF13 HSPA4 PARVA PATJ CTTN LAPTM4B TNS2 VTA1 RPS12 ATP1A1 ATP8B1 PRAG1 HNRNPA2B1 FLNA APLP2 NRP1 VIM BCAR3 CGNL1 FYB1 MAPK14 OCLN ADAM9 ITSN2 AGTRAP PAXIP1 CRKL KCTD12 SQSTM1 H4C1 GDI2 KRT19 AFDN ITGB4 KIAA1217 ALB SLAMF7 MAPK7 HDLBP GOLIM4 ENO1 DCTN3 PXN VAV1 LPXN PFKP TLN2 EPHB4 PLCG1 LDHA TRIP6 PTPN11 PKP4 TNS1 PRP4K DBNL MAPK11 PLEKHN1 HNRNPK SRCIN1 MPZL1 MUC1 DCBLD2 LTF NUCKS1 ALDOA BAIAP2L1 EPHA2 VCL KRT7 MAPK12 PARD3 LNPEP USP20 MCAM SLITRK6 FAM20B AFAP1L2 PRKCD CTNNA1 DOCK1 NECTIN2 TMEM230 DENND2B TXNRD1 LPP SNRNP70 LYN CDV3 DBN1 TARS1 SHANK2 MPRIP DOK1 SH2B2 GOLGA5 HSPE1 EFNB2 ADSL TKT ANKS1A STX4 AXL PALS1 SND1 TMC5 IRS2 KLC1 TFRC CDKL5 ARHGAP35 DLG3 SEPTIN9 EMD PIK3R1 PTPRA SLC38A2 PTK2 CGN FRK FGD6 SHC1 CAVIN1 MET MAPK3 CRIM1 INTS7 ORAI1 SSH2 CXADR TLN1 CLTC HIPK3 VASP GAB1 RABL6 INPPL1 PFN1

Column: pnas.2522090123.sd05.xlsx-Cell_lines_DMSO-SFK_ABL_kinase; pnas.2522090123.sd05.xlsx-Cell_lines_gmTKI-SFK_ABL_kinase; pnas.2522090123.sd05.xlsx-Human_tumors_Kohale_et_al-SFK_ABL_kinase
Genes (11): LCK FRK FYN SRC ABL1 LYN ABL2 HCK FGR YES1 BLK
